Paper: PMC11188117
Gene lists read by software from the paper's tables and supplementary files (Rummagene). Names were converted to human gene symbols, whatever the organism studied; row order is not kept.

Column: media-2.pdf-19-Pathway
Genes (5): AGT, FN1, IGF1, SULT2A1, VEGFA
